Paper: PMC10545792
Source: Rummagene, which extracts columns of genes from supplementary tables. Genes are given as human symbols even where the study used another organism, and not in the table's order.

Column: 41467_2023_41372_MOESM4_ESM.xlsx-Figure_1A-Unnamed_0
Caption: Source Data
Genes (1710): AARS1, AASDHPPT, ABCC1, ABCE1, ABHD14B, ACAA1, ACACA, ACAD9, ACADVL, ACAT1, ACAT2, ACBD3, ACIN1, ACLY, ACO1, ACO2, ACOT13, ACOT7, ACOT9, ACP1, ACSL3, ACSL4, ACSS2, ACTB, ACTL6A, ACTN1, ACTN4, ACTR1A, ACTR2, ACTR3, ADAR, ADD1, ADH5, ADISSP, ADK, ADNP, ADPRS, ADRM1, ADSL, ADSS2, AGFG1, AGPS, AGRN, AHCY, AHCYL1, AHNAK, AHNAK2, AIFM1, AIMP1, AIMP2, AK1, AK2, AK3, AK4, AK6, AKAP12, AKR1A1, AKR1B1, AKR7A2, ALCAM, ALDH16A1, ALDH1A3, ALDH1B1, ALDH4A1, ALDH7A1, ALDH9A1, ALDOA, ALDOC, ALYREF, ANKFY1, ANKHD1, ANLN, ANP32B, ANP32E, ANPEP, ANXA1, ANXA11, ANXA2, ANXA3, ANXA4, ANXA5, ANXA6, ANXA7, AP1B1, AP2A1, AP2B1, AP3B1, AP3S1, APEH, APEX1, API5, APMAP, APOBEC3C, APOO, APRT, AQR, ARCN1, ARF4, ARF6, ARFGAP2, ARFGAP3, ARFIP1, ARHGAP29, ARHGDIA, ARID1A, ARL2, ARL3, ARL6IP5, ARPC1B, ARPC2, ARPC3, ARPC4, ARPC5, ARPC5L, ARPIN, ASF1B, ASNS, ATG3, ATIC, ATL3, ATP1A1, ATP1B1, ATP1B3, ATP2A2, ATP2B1, ATP5F1A, ATP5F1B, ATP5F1C, ATP5F1D, ATP5F1E, ATP5ME, ATP5MF, ATP5MG, ATP5PB, ATP5PD, ATP5PO, ATP6V0D1, ATP6V1A, ATP6V1B2, ATP6V1G1, ATP6V1H, ATXN2L, B2M, BACC1, BAG2, BAG6, BAIAP2, BANF1, BASP1, BAX, BCAP31, BCAS2, BCCIP, BCLAF1, BDH2, BID, BIN1, BLVRA, BLVRB, BOLA2, BPNT1, BSG, BTF3, BUB3, BZW1, C11orf98, C12orf57, C1QBP, CACYBP, CAD, CALD1, CALR, CALU, CAND1, CANX, CAP1, CAP2, CAPG, CAPN1, CAPN2, CAPNS1, CAPRIN1, CAPZA1, CAPZA2, CAPZB, CARHSP1, CARS1, CAST, CAT, CAV1, CAVIN1, CBFB, CBR1, CBX1, CBX3, CBX5, CCAR1, CCAR2, CCDC22, CCDC25, CCDC88A, CCN1, CCT2, CCT3, CCT4, CCT5, CCT6A, CCT7, CCT8, CD109, CD2AP, CD47, CD63, CDC37, CDC42, CDC42BPB, CDC5L, CDC73, CDK1, CDK11B, CDK4, CDK5, CDKN2A, CDV3, CENPF, CETN2, CFDP1, CFL1, CFL2, CHCHD3, CHD4, CHMP1A, CHMP3, CHMP4B, CHP1, CHRAC1, CIAO2A, CIAPIN1, CIRBP, CISD1, CIT, CKAP4, CKAP5, CKB, CLIC1, CLIC4, CLINT1, CLIP1, CLPP, CLTA, CLTB, CLTC, CLUH, CMPK1, CNDP2, CNN2, CNN3, CNOT1, CNOT12, CNPY2, COA3, COL4A2, COL8A1, COLGALT1, COMMD3, COMMD4, COPA, COPB1, COPB2, COPE, COPG1, COPS3, COPS4, COPS5, COPS6, COPS7A, COPS8, COPZ1, CORO1B, CORO1C, COTL1, COX4I1, COX5A, COX5B, COX6C, COX7A2L, CPD, CPNE1, CPNE3, CPOX, CPSF1, CPSF3, CPSF6, CPSF7, CRIP2, CRK, CRKL, CRYZ, CS, CSDE1, CSE1L, CSNK2A1, CSNK2B, CSPG4, CSRP1, CSRP2, CSTB, CTBP2, CTNNA1, CTNNB1, CTNND1, CTPS1, CTSA, CTSB, CTSD, CTTN, CUTA, CYB5A, CYB5B, CYB5R3, CYC1, CYCS, CYFIP1, CYGB, CZIB, DAD1, DARS1, DAZAP1, DBI, DBN1, DBNL, DCAF7, DCPS, DCTD, DCTN1, DCTN2, DCTN3, DCTN6, DCTPP1, DCUN1D5, DCXR, DDB1, DDOST, DDT, DDX1, DDX17, DDX18, DDX21, DDX39B, DDX3X, DDX42, DDX46, DDX5, DDX6, DECR1, DEK, DERL1, DFFA, DHFR, DHX15, DHX29, DHX38, DHX9, DIABLO, DIAPH1, DLAT, DLD, DLG1, DLST, DNAJA1, DNAJB1, DNAJC11, DNAJC13, DNAJC7, DNAJC8, DNAJC9, DNM1L, DNM2, DNPH1, DOCK7, DPP3, DPYSL2, DR1, DRAP1, DSP, DST, DSTN, DTD1, DTYMK, DUSP23, DUSP3, DUT, DYNC1H1, DYNC1I2, DYNC1LI1, DYNC1LI2, DYNLRB1, DYNLT1, ECE1, ECH1, ECHDC1, ECHS1, ECI1, ECPAS, EDC4, EDF1, EDIL3, EEA1, EEF1A1, EEF1B2, EEF1D, EEF1E1, EEF1G, EEF2, EFHD2, EFTUD2, EGFR, EHD1, EHD2, EHD4, EIF1AY, EIF2A, EIF2AK2, EIF2S1, EIF2S2, EIF2S3, EIF3A, EIF3B, EIF3C, EIF3D, EIF3E, EIF3F, EIF3G, EIF3H, EIF3I, EIF3K, EIF3L, EIF3M, EIF4A1, EIF4A3, EIF4B, EIF4E, EIF4G1, EIF4G2, EIF4G3, EIF4H, EIF5, EIF5A, EIF5B, EIF6, ELAVL1, ELOB, ELOC, ELP1, EMC1, EMC2, EMD, EMG1, EML4, ENO1, EPB41L1, EPB41L2, EPHA2, EPPK1, EPRS1, EPS15, EPS8L2, ERAP1, ERAP2, ERBIN, ERH, ERP29, ESD, ESYT1, ETF1, ETFA, ETFB, ETHE1, EWSR1, EXOSC1, EXOSC2, EXOSC4, EXOSC5, EXOSC8, EZR, FADS2, FAF1, FAF2, FAHD1, FAM114A1, FAM50A, FARSA, FARSB, FASN, FBL, FBLN2, FDPS, FEN1, FERMT2, FGF2, FH, FHL2, FIS1, FKBP10, FKBP15, FKBP1A, FKBP3, FKBP4, FKBP5, FLII, FLNA, FLNB, FLNC, FLYWCH2, FMR1, FN1, FN3KRP, FSCN1, FTH1, FTL, FTO, FUBP1, FUBP3, FUS, FXR1, G3BP1, G3BP2, G6PD, GAA, GABARAPL2, GAK, GALE, GANAB, GAPDH, GAPVD1, GAR1, GART, GATD1, GATD3, GBA1, GBE1, GBF1, GCN1, GDI1, GDI2, GEMIN5, GET3, GFM1, GFPT1, GFUS, GGCT, GIGYF2, GINS1, GIPC1, GLIPR2, GLO1, GLOD4, GLRX, GLRX3, GLRX5, GLS, GLUD1, GMFB, GMPPB, GMPS, GNAI2, GNB1, GNG12, GNPDA1, GNPNAT1, GNS, GOLGA2, GOLGA3, GOLGA4, GOLGB1, GOT1, GOT2, GPC1, GPD2, GPI, GPS1, GRB2, GRHPR, GRPEL1, GRSF1, GSN, GSPT1, GSR, GSTK1, GSTM3, GSTO1, GSTP1, GTF2F2, GTF2I, GUK1, GYG1, H2AC20, H2AC21, H2AZ1, H2BC12, H3C1, H4C1, HADH, HADHA, HADHB, HAGH, HARS1, HCFC1, HDAC2, HDDC2, HDGF, HDLBP, HEBP1, HEBP2, HECTD1, HEXA, HEXB, HGS, HIBADH, HIBCH, HINT1, HINT2, HK1, HMBS, HMGB2, HMGCS1, HMOX2, HNRNPA0, HNRNPA1, HNRNPA2B1, HNRNPA3, HNRNPAB, HNRNPC, HNRNPD, HNRNPDL, HNRNPF, HNRNPH1, HNRNPH2, HNRNPH3, HNRNPK, HNRNPL, HNRNPM, HNRNPR, HNRNPU, HNRNPUL1, HNRNPUL2, HPCAL1, HPRT1, HSD17B10, HSD17B4, HSP90AA1, HSP90AB1, HSP90B1, HSPA1B, HSPA2, HSPA4, HSPA4L, HSPA5, HSPA8, HSPA9, HSPB1, HSPBP1, HSPD1, HSPE1, HSPG2, HSPH1, HTRA1, HUWE1, HYOU1, IARS1, ICAM1, IDE, IDH1, IDH2, IDH3A, IDH3B, IDI1, IER3IP1, IFI35, IFT25, IFT27, IGF2BP2, IGF2BP3, IGF2R, IK, IL18, ILF2, ILF3, IMMT, IMPA1, IMPDH2, INF2, IPO4, IPO5, IPO7, IPO9, IQGAP1, IQGAP3, ISG15, ISG20, ISOC1, ITGA3, ITGA5, ITGAV, ITGB1, ITGB4, ITPA, JPT1, KANK2, KARS1, KCTD12, KCTD5, KHDRBS1, KHSRP, KIF11, KIF15, KIF20A, KIF2A, KIF4A, KIF5B, KLC1, KPNA2, KPNA3, KPNB1, KRT1, KRT10, KRT17, KRT18, KRT19, KRT2, KRT5, KRT7, KRT8, KRT9, KTN1, LAMB1, LAMC1, LAMP1, LAMP2, LAMTOR1, LAMTOR5, LAP3, LARP1, LARS1, LASP1, LDHA, LDHB, LEO1, LGALS1, LGALS3, LGALS3BP, LIMA1, LIN7C, LMAN2, LMNA, LMNB1, LMNB2, LMO7, LONP1, LRBA, LRP1, LRPPRC, LRRC47, LRRC59, LSM1, LSM12, LSM2, LSM3, LSM6, LSM8, LSS, LTA4H, LUC7L2, LUC7L3, LUZP1, LYPLA1, LYPLA2, LYRM7, MACF1, MACROH2A1, MAD2L1, MAGOH, MAP1B, MAP1LC3B2, MAP2K2, MAP4, MAPK1, MAPRE1, MARCKS, MAT2A, MAT2B, MATR3, MCM2, MCM3, MCM4, MCM5, MCM6, MCM7, MCTS1, MDH1, MDH2, ME1, ME2, MED1, MESD, MFAP1, MFGE8, MGMT, MGST1, MGST3, MICOS13, MIF, MLEC, MMAB, MMUT, MOB1B, MOCS2, MRE11, MRPL11, MRPL12, MRPL13, MRPL17, MRPL19, MRPL21, MRPL22, MRPL23, MRPL24, MRPL39, MRPL4, MRPL40, MRPL41, MRPL43, MRPL44, MRPL49, MRPL9, MRPS22, MRPS23, MRPS25, MRPS28, MRPS34, MRPS7, MRRF, MSH2, MSH6, MSN, MT-ATP6, MT-CO2, MTA2, MTAP, MTHFD1, MTHFD1L, MTPN, MTREX, MVP, MYADM, MYDGF, MYG1, MYH10, MYH9, MYL12A, MYL6, MYO1B, MYO1C, MYO6, MYOF, NAA10, NAA50, NACA, NAGK, NAMPT, NANS, NAP1L1, NAP1L4, NAPA, NARS1, NASP, NAXE, NCAPD2, NCAPG, NCAPH, NCBP2, NCEH1, NCOR1, NCSTN, NDRG1, NDUFA10, NDUFA13, NDUFA2, NDUFA5, NDUFA6, NDUFA7, NDUFA8, NDUFAF3, NDUFB10, NDUFB11, NDUFB4, NDUFB8, NDUFB9, NDUFS1, NDUFS3, NDUFS7, NECAP2, NEDD8, NENF, NFU1, NHERF1, NHP2, NIBAN2, NIP7, NIPSNAP1, NIPSNAP3A, NIT2, NLN, NME1, NME2, NNMT, NNT, NOL3, NOMO3, NONO, NOP10, NOP16, NOP58, NOSIP, NPC1, NPEPPS, NPLOC4, NPM1, NQO1, NRBP1, NRDC, NRP1, NSDHL, NSF, NSFL1C, NSUN2, NT5DC1, NTMT1, NTPCR, NUCB1, NUCLEOLIN, NUDC, NUDCD1, NUDCD2, NUDT1, NUDT21, NUDT5, NUFIP2, NUMA1, NUP133, NUP153, NUP155, NUP160, NUP188, NUP205, NUP214, NUP35, NUP43, NUP50, NUP54, NUP88, NUP93, NUP98, NUTF2, NXN, OGDH, OLA1, OPTN, OSBP, OSBPL9, OSTF1, OTUB1, OTUD4, OXCT1, OXSR1, P3H1, P4HA1, P4HA2, P4HB, PA2G4, PABPC1, PABPC4, PACSIN2, PAF1, PAFAH1B2, PAFAH1B3, PAICS, PAK2, PALLD, PALM2AKAP2, PAM16, PAPSS1, PARK7, PARP1, PARP4, PAWR, PAXX, PBDC1, PC, PCBD1, PCBD2, PCBP1, PCBP2, PCK2, PCM1, PCMT1, PCNA, PCNP, PCYOX1, PCYT2, PDAP1, PDCD10, PDCD5, PDCD6, PDCD6IP, PDE6D, PDHA1, PDHB, PDIA3, PDIA4, PDIA6, PDLIM1, PDLIM2, PDLIM4, PDLIM5, PDLIM7, PDS5A, PDXK, PDZD11, PEA15, PEBP1, PELP1, PEPD, PFAS, PFDN1, PFDN2, PFDN5, PFDN6, PFKL, PFKM, PFKP, PFN1, PFN2, PGAM1, PGAM5, PGD, PGK1, PGLS, PGM1, PGM2, PGM3, PGP, PGRMC1, PGRMC2, PHAX, PHB1, PHB2, PHF5A, PHGDH, PHLDB2, PHPT1, PICALM, PIN1, PITHD1, PITPNB, PITRM1, PKM, PKP2, PLCB3, PLCG1, PLD3, PLEC, PLIN3, PLOD1, PLOD2, PLOD3, PLPBP, PLS3, PLXNB2, PML, PMPCA, PMPCB, PMVK, PNKP, PNP, POFUT1, POLA1, POLD1, POLD2, POLDIP2, POLE3, POLR2A, POLR2B, POLR2E, POLR2H, POLR2K, POMP, POTEJ, PPA1, PPFIA1, PPIA, PPIB, PPIC, PPID, PPIH, PPIL1, PPL, PPM1G, PPP1CA, PPP1CB, PPP1R12A, PPP1R13L, PPP1R7, PPP2R1A, PPP2R1B, PPP3CA, PPP4R1, PPP5C, PPP6C, PPT1, PRCP, PRDX1, PRDX2, PRDX3, PRDX4, PRDX5, PRDX6, PREP, PRKAR1A, PRKAR2A, PRKCSH, PRKDC, PRMT1, PRMT5, PROCR, PROSER2, PRPF19, PRPF31, PRPF6, PRPF8, PRPS2, PRRC2C, PSAT1, PSIP1, PSMA1, PSMA2, PSMA3, PSMA4, PSMA5, PSMA6, PSMA7, PSMB1, PSMB2, PSMB3, PSMB4, PSMB5, PSMB6, PSMB7, PSMB8, PSMB9, PSMC1, PSMC2, PSMC3, PSMC4, PSMC5, PSMC6, PSMD1, PSMD10, PSMD11, PSMD12, PSMD13, PSMD14, PSMD2, PSMD3, PSMD4, PSMD6, PSMD7, PSMD8, PSMD9, PSME1, PSME2, PSME3, PSMG3, PSPC1, PSPH, PTBP1, PTGES2, PTGR1, PTK7, PTPA, PTPN11, PTPN23, PTRH2, PUF60, PVR, PXDN, PXN, PYCARD, PYGB, PYGL, QDPR, RAB10, RAB11B, RAB14, RAB18, RAB1A, RAB1B, RAB21, RAB2A, RAB32, RAB35, RAB3B, RAB3GAP2, RAB5A, RAB5B, RAB5C, RAB6A, RAB6C, RAB7A, RAB8A, RAB8B, RABIF, RAC1, RACGAP1, RACK1, RAD23B, RAD50, RALY, RAN, RANBP1, RANBP2, RANGAP1, RAP1B, RAP1GDS1, RARS1, RBBP4, RBBP7, RBM12, RBM14, RBM3, RBM39, RBM4, RBM8A, RBMX, RCC1, RCC2, RDX, RECQL, RELA, REXO2, RFC4, RFC5, RGS10, RHEB, RIC8A, RIDA, RNASEH2C, RNF181, RNF20, RNF213, RNH1, RNPEP, RO60, ROCK1, RPA1, RPA2, RPA3, RPE, RPL10, RPL10A, RPL11, RPL12, RPL13, RPL13A, RPL14, RPL15, RPL17, RPL18, RPL18A, RPL19, RPL21, RPL22, RPL23, RPL23A, RPL24, RPL26, RPL27, RPL27A, RPL28, RPL29, RPL3, RPL30, RPL31, RPL34, RPL35, RPL37A, RPL39, RPL4, RPL5, RPL6, RPL7, RPL8, RPL9, RPLP0, RPLP1, RPLP2, RPN1, RPN2, RPRD1A, RPRD1B, RPRD2, RPS10, RPS11, RPS12, RPS13, RPS14, RPS15, RPS15A, RPS16, RPS17, RPS18, RPS19, RPS2, RPS20, RPS21, RPS23, RPS24, RPS25, RPS26, RPS28, RPS3, RPS3A, RPS4X, RPS5, RPS6, RPS7, RPS8, RPS9, RPSA, RRAS, RRAS2, RRBP1, RRM1, RSU1, RTCB, RTL8C, RTN4, RUVBL1, RUVBL2, S100A11, S100A13, S100A16, S100A6, SAE1, SAFB, SAMHD1, SAP18, SARNP, SART1, SART3, SCAMP3, SCARB2, SCFD1, SCP2, SCRIB, SCRN1, SDCBP, SDF2L1, SDHA, SEC16A, SEC22B, SEC23A, SEC24C, SEC31A, SEH1L, SEPHS1, SERBP1, SERPINB1, SERPINB6, SERPINE1, SERPINH1, SET, SF1, SF3A1, SF3A2, SF3A3, SF3B1, SF3B2, SF3B3, SF3B6, SFN, SFPQ, SFXN1, SH3BGRL, SH3BGRL3, SH3GL1, SH3GLB2, SHMT1, SHMT2, SIGMAR1, SKIC2, SKIC3, SKIC8, SKP1, SLC12A4, SLC16A3, SLC1A5, SLC25A3, SLC25A5, SLC2A1, SLC38A2, SLC3A2, SLC7A5, SLIRP, SLK, SMARCA5, SMARCB1, SMARCC2, SMC1A, SMC2, SMC3, SMC4, SMCHD1, SMN1, SMS, SMU1, SNAP23, SNAP29, SND1, SNRNP200, SNRNP40, SNRNP70, SNRPA, SNRPA1, SNRPB, SNRPB2, SNRPD1, SNRPD2, SNRPD3, SNRPE, SNU13, SNW1, SNX1, SNX2, SNX3, SNX5, SOAT1, SOD1, SOD2, SON, SPAG9, SPART, SPC24, SPC25, SPCS2, SPCS3, SPR, SPRYD4, SPTAN1, SPTBN1, SQOR, SQSTM1, SRA1, SRI, SRM, SRP68, SRP72, SRP9, SRPRB, SRRM1, SRRM2, SRRT, SRSF1, SRSF10, SRSF11, SRSF2, SRSF3, SRSF6, SRSF7, SRSF9, SSB, SSBP1, SSR1, SSR4, SSRP1, ST13, STAT1, STAU1, STIP1, STMN1, STOM, STOML2, STRAP, STX7, STXBP1, SUB1, SUCLA2, SUCLG1, SUCLG2, SUGT1, SUMF2, SUMO1, SUPT16H, SUPT6H, SYMPK, SYNCRIP, SYNJ2BP, TAGLN, TAGLN2, TALDO1, TARDBP, TARS1, TBCA, TBCB, TBCD, TBCE, TCEA1, TCERG1, TCOF1, TCP1, TECR, TES, TFAM, TFG, TFRC, TGFBI, TGM2, THBS1, THOP1, THRAP3, TIAL1, TIGAR, TIMCC, TIMM13, TIMM23, TIMM8B, TJP1, TJP2, TK1, TKT, TLN1, TMCO1, TMED10, TMED2, TMED7, TMED9, TMEM11, TMEM263, TMEM33, TMEM43, TMOD3, TMPO, TNC, TNFAIP2, TNPO1, TNS3, TOLLIP, TOMM22, TOMM34, TOMM40, TOMM5, TOMM70, TOR1AIP1, TP53, TP53BP1, TP53I3, TPD52, TPD52L2, TPI1, TPM2, TPM3, TPM4, TPP1, TPP2, TPR, TPT1, TRA2B, TRAP1, TRAPPC3, TRAPPC4, TRIM25, TRIM28, TRIM33, TRIP10, TRMT112, TSN, TSNAX, TTLL12, TUBA1A, TUBA4A, TUBB, TUBB2A, TUBB3, TUBB4B, TUBB6, TUFM, TWF1, TWF2, TXLNA, TXN, TXNDC12, TXNDC17, TXNDC5, TXNDC9, TXNL1, TXNRD1, U2AF2, UACA, UAP1, UBA1, UBA2, UBA6, UBAP2, UBAP2L, UBC, UBE2B, UBE2C, UBE2G2, UBE2H, UBE2I, UBE2K, UBE2L3, UBE2M, UBE2N, UBE2O, UBE2S, UBE2T, UBE2Z, UBL4A, UBL5, UBLCP1, UBQLN2, UBR4, UBXN1, UCHL1, UCHL3, UCHL5, UCK2, UFC1, UFD1, UFM1, UGDH, UGGT1, UGP2, UMPS, UNC45A, UPF1, UQCRB, UQCRC1, UQCRC2, UQCRFS1, UROD, USO1, USP10, USP14, USP5, USP7, USP9X, UTRN, VAMP3, VAMP7, VAMP8, VAPB, VARS1, VASP, VAT1, VBP1, VCL, VCP, VDAC1, VDAC2, VDAC3, VIM, VMA21, VPS26A, VPS28, VPS29, VPS35, VPS4A, VPS4B, VTA1, WARS1, WBP11, WBP2, WDHD1, WDR1, WDR5, XPNPEP1, XPO1, XRCC5, XRCC6, XRN2, XTBD1, YARS1, YBX1, YIPF5, YKT6, YLPM1, YWHAB, YWHAE, YWHAG, YWHAH, YWHAQ, YWHAZ, ZC3H14, ZC3HAV1, ZFR, ZFYVE16, ZNF326, ZYX

Column: 41467_2023_41372_MOESM4_ESM.xlsx-Figure_1B-NAME
Caption: Source Data
Genes (5): NADSYN1, NAMPT, NAPRT, NMNAT1, NNMT
